Paper: PMC6720378
Source: Rummagene, which extracts columns of genes from supplementary tables. Genes are given as human symbols even where the study used another organism, and not in the table's order.

Column: 12864_2019_6056_MOESM6_ESM.docx-0-Gene
Caption: frequency in a series of spike-in variants in HD sample (shown as Additional file **6**)  Table showing expected versus observed variant allelic frequency in positive control samples (HD) (DOCX 18 kb)
Genes (11): ALK BRAF EGFR FLT3 IDH1 KRAS MLH1 NOTCH1 NRAS PDGFRA PIK3CA
